Paper: PMC11172324
Gene lists read by software from the paper's tables and supplementary files (Rummagene). Names were converted to human gene symbols, whatever the organism studied; row order is not kept.

Column: ijms-25-05688.nxml-Table_1-Viral_Proteins
Genes (11): NLRP1, NLRP3, TICAM1, STAT1, IRF7, MAVS, OAS3, IFNAR1, IFIH1, IRF9, ZC3HAV1
